Paper: PMC6417071
Source: Rummagene, which extracts columns of genes from supplementary tables. Genes are given as human symbols even where the study used another organism, and not in the table's order.

Column: 12885_2019_5423_MOESM2_ESM.xlsx-Sheet1-Annotation
Caption: 0.0001. Compared to those in the ERH NC group, 344 genes were upregulated, and **2**  Different 598 genes after ERH knockdown in bladder cancer T24 cells. Shows all of the 598 genes for which an absolute fold changes higher than 2 after ERH was knockdown in bladder cancer T24 cells. (XLSX 107 kb)
Genes (578): TMEM41B TM6SF1 MCTP1 CXCL11 CHIC2 TMED3 CCDC90B ZIC2 NUSAP1 SOX9 TNFAIP3 RAET1G TICAM2 HIVEP2 LRRC49 FAM43A BBS7 TMEM97 VCAN KLHL28 FNDC3B PARP9 LMAN1 RSAD2 ANXA8 DOCK4 SELENOS SAMHD1 MCM3 IFIT5 STC1 SOD2 PRTFDC1 ANGPTL4 ZHX3 NABP1 FBXO8 GDF15 CSNK1A1 JMJD1C P3H4 CYLD PLCB4 RAB39B AHNAK2 RAET1L MLEC DNASE2 ITGB1 NIPA1 ZFAND2A CMTM7 RAB40B SLC22A15 NMU TNFRSF9 EREG OPN3 ERH C4orf46 NEDD4 RAP2B RO60 TMX3 BNIP3 SPARC PCDHGA11 DDIT3 CXCL3 OSBPL3 SLC48A1 PLAU TMEM33 HELLS IGFBP7 EIF3I CTH RAB5A PHF20L1 NR2F2 KIF20B BLZF1 KAZN CTDSPL QKI NEURL1B TNS3 DPH3 PHF10 CCBE1 IGF2 PRDM8 TNFAIP2 IRF7 ACSF2 PLIN2 TNF SPC24 ADGRA3 MEX3C IL1B RIGI LARP4 LAPTM5 KCNJ2 LCN2 ZC3H12C CLDN12 TRIML2 SDC1 PTX3 GFPT2 CD69 PCDHGA7 CD99L2 VKORC1L1 PCDHGB3 TLR2 IFIT3 FNDC3A ZNF674 AZI2 ABI3BP LPCAT1 PCYOX1 CDKN2B SLC2A14 THRB PIM3 OAS1 EPSTI1 ABTB3 AHCY ZNF697 PEG10 LAMB3 IFI44L ICAM1 POLR1D LAP3 INSIG2 USP18 BCL2A1 NAB1 SPRYD7 ALDH3A2 KANK2 PLEKHB2 C3AR1 SLC2A6 XAF1 SEL1L3 PCDHGA5 SERINC3 GINS2 GMFB MYC SLC39A14 CSRNP1 DNAJB9 CXCL2 INS-IGF2 NDRG1 FGFBP1 CTSL TRAPPC6B CDCA7 TRIM14 SPA17 OAS2 MYOF SGK1 CEBPG CDKN1A PRR16 PPM1K JAG1 PNRC1 DNAJB4 PMAIP1 PMEPA1 SERTAD4 PCDHGA12 TENT2 PTPN12 LGALS8 MYH10 PDE4DIP IER3 GPRC5B ATAD1 SAA2-SAA4 TIMELESS OAS3 DHX58 PCDHGA2 HBEGF KIAA1549L CTDSP2 CDCA5 AMPD3 NPC1 LIMCH1 TNFAIP6 CYS1 UFSP2 UBE2W SBDS SCLY C11orf96 EFEMP1 ACADM PRSS23 ZMIZ1 PCDHGC5 YIPF4 GALNT14 BCL6 RGS2 RIPK2 KRT80 PPP2R3A NFKBIA PNPT1 FAM171A1 KIFAP3 DIXDC1 KLRC3 CXCL8 ZNF24 TMEM128 MEGF9 SERP1 ALDH1A3 BUB1B TRIM36 UACA ODC1 DICER1 CCDC91 MAP2 S100A13 SYNE2 BIRC3 STK24 MCL1 TMEM45A MCM2 QDPR BCAT1 TMEM267 TMED7-TICAM2 TNIP1 TXK VRK1 APH1B MXD4 FILIP1L MLXIP MX1 SOX4 BAK1 RAP1A TBCEL TRIM23 ATF3 SHISA2 IL11 SMIM14 COQ10B TKT GPRC5A CCDC80 PSAT1 ARID5B HDAC9 CXCL5 PCDHGA10 NIPSNAP1 TINAGL1 PTGR3 FEN1 SNX16 MAP3K2 METRNL SAMD9L KRT7 SLC2A3 CDC25B MAMDC2 NCAPD2 PCDHGB7 TOP1MT DHRS3 ISG20 PCDHGC3 CREBRF FHL2 IRS1 H2AX NMT2 DHFR HERC6 KLRC2 IRAK2 RAB11FIP2 TNFRSF12A CREB3L2 CSF2 DRC8 HERC5 GATAD2A COX7A2 SEC22B LDOC1 BACH1 SSR3 IL1A PANK1 PCDHGB5 ARL4C GIN1 ANTXR2 DNPH1 PCDHGA9 KLRC1 DUSP5 RALGPS2 ULBP2 PTMA PNPLA8 MTMR2 GBP1 SMURF2 NEK6 DPYSL3 SRP19 C6orf62 SAA1 SHMT1 PAIP1 MAGED1 CCL20 TIMP3 CARS1 CSF3 VPS25 BZW2 RRM2 NAMPT TRNP1 IFRD1 EIF3B MSR1 SESN2 BTN2A1 PCDHGA1 ETNK1 PPP1R15B IL6ST PLAT SPAG4 IFI27 SEPTIN11 ASF1B LPAR1 PPL BIRC2 CDKN1C PARP14 SAMD9 BICC1 IFI6 CSTB ABHD17C EIF1B PLSCR1 NFKB1 TRDMT1 USP53 ADO OSBPL1A TAP1 GATA2 SCD5 DKK1 SORL1 ASS1 CTSS MEF2A ISG15 LIF GCH1 PCDHGB6 WDHD1 SERPINE1 CXCL10 FAM3C PCDHGB1 P4HA2 SEC24A THAP5 GLS LAMP3 ID1 SERPINB2 IRAK3 MID1 OBSL1 CXCL1 ERMP1 SLC41A2 TTLL12 TANK NAP1L1 ARRDC3 KCNT2 UNG TSPAN5 E2F5 EIF2AK2 MCM4 F3 BCL2L13 COL4A2 RBFOX2 RCHY1 STAT1 G0S2 ABCC9 RLIM DEPTOR PLK3 PCGF5 RGCC RCN2 MAP2K1 SLC35G1 MIMS2 PCDHGA4 N4BP2L2 BICD2 IFI44 ALG13 BTF3L4 CAV1 SYTL2 AMOTL1 SLC35A5 SLC31A2 DBI PTBP3 IFITM1 SH3BP4 ZNF655 PFKFB4 GBP3 PCDHGC4 TNFAIP8 RPA1 PCDHGA8 MYBL1 SLFN5 ANAPC13 ZFP36L2 B3GNT5 SORD KITLG TACSTD2 CHMP5 EOGT PCDHGA6 BTG3 SORBS1 PAFAH1B1 IFIH1 CMPK2 SLC7A11 THBS1 IL6 ZFP36 PSMD12 CPA4 IFIT2 MX2 PLK2 DTL PCBD1 CLU SLC26A2 CFB PCDHGA3 CLGN TPK1 EIF5 PABPC1 ACTB FARP1 EFNA1 KLF6 MTCL1 SUSD6 FERMT1 CXorf38 KIF2C ARL6 ARHGAP29 SAA2 KRT8 RAPGEF5 DNAL1 NT5E N4BP2 ATP2B1 PANX1 PCDHGB2 CA13 SP110 GDPD1 KYNU WDR26 SMARCA4 MALL SERPINB8 PCDHGB4 FN1 CITED2 DHCR24 CDC42EP4 ASNS TYMS IFI35 TMPO IFI16 ERLIN1 NET1 DNAJB6 ANXA8L1 DDX60 KPNA1 DCBLD2 SPX SMIM13 TMEM47 PLAUR TNFRSF21 PLPP3 PLEKHA3 PTGS2 GPR39 MAP1LC3B RP2 DTX3L NETO2 CAVIN1 TRIB3 STC2 GFPT1 SP100 FERMT2 DNAJC10 BTBD10 LOXL4 SHISA3 IFIT1 CDCA7L YWHAQ NEDD4L PPP4R2 ANP32E WARS1 VOPP1 FOXN3 NF2 NFKBIZ ETS1 NT5C3A INHBE
